Gene lists read by software from the paper's tables and supplementary files (Rummagene). Names were converted to human gene symbols, whatever the organism studied; row order is not kept.

Genes (5): PRKDC, EZH1, BCR, BAP1, GNA11
Column: Table_1.docx-0-Gene
Caption: variants was analyzed at two different time points of therapy ( Figure 2A , **Supplementary Table 1**)  Coding information of tumor variants selected for monitoring in cfDNA. GRCh38 was used as reference genome  Click here for additional data file

Paper: PMC10189013
